Paper: PMC12112407 (part 3 of 3)
Source: Rummagene, which extracts columns of genes from supplementary tables. Genes are given as human symbols even where the study used another organism, and not in the table's order.

Column: pone.0322130.s001.pdf-60-C1QB
Genes (55): AEBP1 AIF1 ALOX5AP BUB1B C1QC C3AR1 CD163 CD37 CD4 CD53 COL1A1 COL3A1 COL5A1 COL5A2 COL8A1 CSF1R CYBB DCAF7 DLGAP5 EVI2B FADS2 FCGR2A FCGR3A FERMT3 FPR3 GIMAP4 HERC6 ITGB2 KIF2C LSP1 LUM MED13 MMP2 MPEG1 MS4A6A MTOR NUP133 OAS2 PARP1 PLEK PPP6R2 PRSS2 RNASE6 RSAD2 SAMD9 SELPLG SF3B3 SH2B3 SPARC THBS2 USP16 VCAN VSIG4 WAS ZNF212

Column: pone.0322130.s001.pdf-60-SELPLG
Genes (16): C3AR1 DHX38 DNAJC13 FCGR2A GRIPAP1 GTPBP3 HLA-F KPNA1 LOX NCAPH PDPN POLR1A SELPLG SENP5 UBR4 ZNF791

Column: pone.0322130.s001.pdf-60-LAPTM5
Genes (42): AIF1 AKAP8 ALOX5AP BUB1 C1QA C1QB C1QC CD14 CD4 CD53 CDV3 COL3A1 COL5A1 COL5A2 CSF1R CYBB DNAJC11 FCGR2A FCGR3A FN1 GIMAP4 GLG1 HDAC6 HLA-A HLA-B ITGB2 LAPTM5 MMP2 MTOR OTUD5 PAK2 PSMB9 RNASE6 SPARC SPI1 TAP1 THBS2 TNPO2 TOP2A TOPBP1 UBR4 VSIG4

Column: pone.0322130.s001.pdf-61-HCK
Genes (6): ABI3 CCR1 DHX58 HCK MSR1 PCNT

Column: pone.0322130.s001.pdf-61-SPI1
Genes (35): AIF1 C1QA C1QB C1QC C1orf162 C3AR1 CD14 CD37 CD53 CSF1R CYBB EVI2B FCER1G FCGR2A FCGR3A FERMT3 FPR3 GIMAP4 IFI35 ITGB2 LAPTM5 LSP1 LST1 LY86 LYZ MCM3AP MS4A6A MSR1 PLEK RNASE6 SELPLG SPI1 TREM2 TYROBP WAS

Column: pone.0322130.s001.pdf-61-FCGR2A
Genes (17): AP1G1 BTN3A3 C1orf162 CCDC90B CHMP7 ECM1 FCGR2A GIMAP4 KHNYN NDUFA7 OLFML2B POM121 POSTN PPP1R37 RBM5 TMEM158 ZNF142

Column: pone.0322130.s001.pdf-61-CD14
Genes (40): AEBP1 AIF1 ATG9A BTN3A1 C1QA C1QB C1QC C1orf162 CCAR2 CD53 CLPTM1 COL1A1 COL3A1 COL5A1 COL5A2 COL6A2 COL6A3 CTSK CYBB FCER1G FCGR3A FN1 GTF2I IST1 LAPTM5 MMP11 MMP2 PET100 POM121C POSTN RBM6 RNASE6 RNF31 SFRP2 SPARC SPI1 SRGN THBS2 TMEM126B TYROBP

Column: pone.0322130.s001.pdf-62-ZNF106
Genes (14): ADGRA2 C1orf216 COPZ2 CXCL11 ELF2 FBXO45 FGL2 H3C4 HERC5 LST1 MPEG1 OASL SIRT7 ZBTB6

Column: pone.0322130.s001.pdf-62-VPS39
Genes (49): AGO1 AIF1 C1orf162 C3AR1 CD163 CD37 CD53 CMPK2 COL3A1 CXCL10 CYBB DUS1L EMILIN1 EVI2B FCER1G FCGR3A FERMT3 FPR3 GIMAP4 GMFG H2AC7 HERC6 IFI35 IFI44 IFI44L IFIT3 ISG15 LAPTM5 LHFPL6 LSG1 LUM LY86 MPEG1 MS4A6A NID1 OAS1 OAS2 PAK2 PDGFRB PLEK RAB14 RNASE6 RNF168 RSAD2 SENP5 SH2B3 SMARCA5 SPI1 TYROBP

Column: pone.0322130.s001.pdf-62-TIGD5
Genes (20): ARFGEF2 BAG4 BUB1 CREB3L1 EPS15L1 GPANK1 IFIH1 IFIT5 ITGA5 LAMB1 LOXL2 LSP1 MRPS23 NID1 PIK3R4 POLG STK36 TAOK2 TBC1D25 UQCRHL

Column: pone.0322130.s001.pdf-62-HSF1
Genes (51): AEBP1 ALOX5AP ANKZF1 ASH2L BRD4 CD14 CD53 CHERP COL1A1 COL1A2 COL3A1 COL5A1 COL5A2 COL6A1 COL6A2 COL6A3 EMILIN1 FCER1G GSK3B IFI44 IFI44L IFIT1 IFIT2 IFIT3 ITGB2 LAPTM5 LSM1 MMP14 MMP2 MX1 NELFE NID1 OAS1 OAS2 OAS3 OTUD5 PDGFRB RACGAP1 RALGAPB RIGI SETD1A SIN3B SPARC SPI1 STAU1 SUPT4H1 TOP2A TPX2 UQCRH WIZ ZNF592

Column: pone.0322130.s001.pdf-63-MPEG1
Genes (10): CD93 CDH11 EHMT1 HOXB6 MPEG1 MS4A6A RAD54L RAP1B RO60 SNIP1

Column: pone.0322130.s001.pdf-63-FCGR2A
Genes (46): AEBP1 AIF1 AIRIM BRD3 C1QA C1QB C1QC C3AR1 CD14 CD163 CD37 CD4 CD53 CDC73 COL3A1 COL5A1 COL5A2 COL6A3 CSF1R CYBB DAB2 DCN EVI2B FCER1G FCGR2A FCGR3A FERMT3 FPR3 GIMAP4 GNL2 HOXB5 HOXB8 ITGB2 KIF2C LAPTM5 MEAF6 PLEK RNASE6 SELPLG SNAI2 SPI1 SRGN TBC1D15 VCAN VSIG4 WAS

Column: pone.0322130.s001.pdf-63-GCDH
Genes (22): ANGPTL2 CD248 CYBB DNAJC11 FAM222B GTF2H3 GTF2I IFI44L IFIT2 KRAS MLXIP MSH6 PDCD11 PDGFRB POP4 RALGAPB SAFB2 SDHAF2 SENP2 SERTAD1 TONSL YEATS2

Column: pone.0322130.s001.pdf-63-FARSA
Genes (50): AEBP1 ANTXR1 C1QB C1QC CD14 CD4 CD53 COL3A1 COL5A1 COL5A2 COL6A3 CPSF1 CSF1R DENR EIF4G1 EMILIN1 ETFRF1 FCGR3A IFI44 IFIT1 IFIT2 IFIT3 ITGB2 LAPTM5 LSG1 MFN2 MMP2 MSH2 MX1 NCOA6 NCOR2 OAS1 OAS2 OAS3 PARP14 PCOLCE PDGFRB PLSCR1 POM121C PPRC1 RECQL4 RNASE6 RPRD1B SAFB SELENOH SERTAD3 SPI1 SUPT6H UQCRFS1 VSIG4

Column: pone.0322130.s001.pdf-64-CDH11
Genes (15): CAMSAP1 CD37 CDH11 COL8A1 FANCI FBXO11 FNDC1 GMFG HEATR6 KANSL1 LMTK2 MRPL42 PROSER3 RANBP10 WAS

Column: pone.0322130.s001.pdf-64-COL1A2
Genes (43): ACTA2 AEBP1 AIF1 BRD3 C1orf162 C3AR1 CD37 CD4 CD53 COL10A1 COL1A1 COL3A1 COL8A1 CSF1R CYBB DCN EDC4 EVI2B FCER1G FCGR2A FERMT3 FN1 GIMAP4 GPATCH8 ITGB2 KMT2B LAPTM5 LPXN LSP1 LY86 LY96 MCFD2 MED13 PLEK PRC1 RNASE6 SELPLG SPARC SPI1 THBS2 TRRAP TYROBP UBE2N

Column: pone.0322130.s001.pdf-64-CCDC120
Genes (23): AKAP8 ATAD3A CCDC22 FOXK2 HLA-DQA1 HOOK2 ITGB2 KRI1 MAEA NDUFA11 NR4A1 PDS5A PNMA8A RIGI RNASE6 RRN3 SCAF4 TCEAL3 TM2D2 TMEM33 TRIM39-RPP21 UQCC2 XPO5

Column: pone.0322130.s001.pdf-64-OTUD5
Genes (48): AIF1 AKAP8L ALOX5AP BRD4 C1QA C1QB C1QC CCDC8 CD14 CD53 CDC37 CSF1R CTBP1 FCER1G FCGR3A FOSB GPKOW GSPT1 HLA-DPA1 HLA-DPB1 HLA-DQB1 HLA-DRA HLA-DRB1 ILF3 KEAP1 LAPTM5 LSM1 MICOS13 NOC2L NPLOC4 OAS2 PARN PDXDC1 PPP2R5D RPP21 SIN3B SLC30A9 SNRPC SON SPI1 SRGN TCEAL4 TNPO2 TREM2 TYK2 TYROBP UBE2K WIZ

Column: pone.0322130.s001.pdf-65-CD37
Genes (8): CD37 COL10A1 HTT IFT70A PLEK SNAI2 USP38 ZNF646

Column: pone.0322130.s001.pdf-65-LSP1
Genes (43): AIF1 C1QA C1QB C1QC C3AR1 CD14 CD163 CD4 CD53 COL1A2 COL3A1 COL5A1 COL5A2 COL6A3 CSF1R CYBB ECM1 EVI2B FAM193A FCER1G FCGR2A FCGR3A FERMT3 FPR3 ITGB2 LAPTM5 LHFPL6 LSP1 LUM MMP11 PDGFRB RNASE6 SELPLG SH2B3 SMARCA5 SPARC SPI1 SRGN THBS2 TYROBP VCAN VSIG4 ZNF629

Column: pone.0322130.s001.pdf-65-CHD8
Genes (12): CD53 CHD8 CSF1R FOSB KIF2C PARP14 PARP9 SMIM7 TBC1D20 THBS2 TMEM176A ZFTRAF1

Column: pone.0322130.s001.pdf-65-TOX4
Genes (47): ACTA2 AEBP1 AIF1 ALOX5AP BABAM1 C1QA C1QB C1QC CD14 CD4 CD53 CDC20 CDCA8 COL1A1 COL1A2 COL3A1 COL5A1 COL5A2 COL6A3 CTSK DTX3L FCER1G FCGR3A FN1 FOS HGH1 HSF1 IFIT1 IFIT3 LAPTM5 LUM MMP2 MX1 OAS2 OAS3 PARP9 SERPINE1 SPARC SPI1 SRGN STAT1 STK35 SUPT16H THBS1 TMEM176B TYROBP VSIG4

Column: pone.0322130.s001.pdf-66-COL10A1
Genes (17): ATXN1L CD163 CMPK2 COL10A1 FILIP1L GPR183 HOXB3 IL2RG KIF4A LY86 MED1 RLF RRAGC SH2B3 SPTY2D1 TBC1D15 ZNF526

Column: pone.0322130.s001.pdf-66-DCN
Genes (51): AIF1 AKIRIN1 AP1G1 C1QB C1QC C3AR1 C5AR1 CCL5 CCT2 CD14 CD4 CD53 COL1A1 COL1A2 COL5A1 COL6A3 CSF1R CYBB DHX38 DHX8 EVI2B FCGR2A FCGR3A FERMT3 FOXJ3 FPR3 GIMAP4 GTF2H1 HERC6 HMOX1 HOXB2 HOXB4 IFI44 IFI44L IFIH1 ITGB2 LAPTM5 MX1 NCAPH NKG7 OAS1 OAS2 PPT1 RACGAP1 RGS1 RNASE6 RSAD2 SRGN STAB1 VSIG4 ZNF574

Column: pone.0322130.s001.pdf-66-FOSB
Genes (25): AIF1 ALOX5AP ATG4B CD4 COL5A2 DHX16 FBXL6 FOSB INTS13 LAMTOR3 MAP2K7 MRPL27 MZT2A NBL1 PARN PNPLA6 PTPN11 REEP3 SETD1A SIN3B STXBP2 TOX4 TREM2 WIPI2 ZBTB45

Column: pone.0322130.s001.pdf-66-EGR1
Genes (48): ABCF1 AEBP1 AKAP8L ALOX5AP ANTXR1 ARHGDIB ATP2A2 BRD4 C1QC CD14 CHERP COL1A1 COL1A2 COL3A1 COL5A1 COL6A3 CTHRC1 CTSK DUSP1 EIF2AK1 FBRS FCER1G FN1 HGH1 LAPTM5 LUM MAP2K7 MICOS10-NBL1 MMP11 MMP2 MRPS35 MYO9B MZT2B NME1 NRBF2 PDXDC1 PRMT5 SFRP2 SLC35E1 SPARC SPI1 STK25 SUPT16H TRIM28 TYROBP UBE2D3 WIZ XAB2

Column: pone.0322130.s001.pdf-67-LY86
Genes (8): BUB1B EVI2B FPR3 GTF3C4 ICE1 LY86 STAB1 VCAN

Column: pone.0322130.s001.pdf-67-C1orf162
Genes (43): AEBP1 AIF1 ALOX5AP ANTXR1 BRD3 C1orf162 C3AR1 CD14 CD4 CD53 COL1A1 COL1A2 COL3A1 COL5A1 COL5A2 CSF1R CTSK CYBB DCN FCER1G FCGR2A FCGR3A FERMT3 FN1 FPR3 GIMAP4 ITGB2 LAPTM5 LSP1 LUM LYZ MMP2 NUSAP1 PDGFRB RNASE6 SELPLG SERPINF1 SPARC SPI1 TENT4A THBS2 TREM2 TYROBP

Column: pone.0322130.s001.pdf-67-AIF1
Genes (21): AIF1 AKAP8L APOL2 COL6A3 CSTF1 FCGR3A KGD4 OAS1 OAS2 PIN1 PPRC1 PRPF4 PSMB9 RAF1 RFC4 SCNM1 SERPINE1 VSIG4 ZFP91 ZNF414 ZNF865

Column: pone.0322130.s001.pdf-67-HLA-DPB1
Genes (43): ACTL6A AEBP1 APOL1 BRD4 C1QA C1QB C1QC CD14 COL1A1 COL1A2 COL3A1 COL5A1 COL6A1 COL6A2 CTNND1 CTSK EMILIN1 EPN1 FCER1G FCGR3A FN1 GBF1 IFI35 IFI44 IFIT1 IFIT3 LAPTM5 MKRN2 MMP2 MX1 OAS1 OAS3 POLE3 PSMB8 RAB11B RTF2 SPARC SRGN TBCA THBS1 TYROBP UBL5 VPS72

Column: pone.0322130.s001.pdf-68-FPR3
Genes (16): E4F1 EPOR FBXW2 FERMT3 FPR3 GBP4 HERC6 INTS4 KIF1B MAD2L1 NKG7 PPIE RSAD2 S100A8 SELPLG UFD1

Column: pone.0322130.s001.pdf-68-RNASE6
Genes (42): AIF1 ALG8 ALOX5AP C1QB C1QC C3AR1 CCL5 CCNA2 CD14 CD4 CD53 CLNS1A CSF1R CYBB FCER1G FCGR2A FCGR3A IFI44 IFI44L IFIH1 IFIT1 IFIT3 ITGB2 LAPTM5 LSP1 MX1 OAS1 OAS2 PLEKHO2 RABGAP1 RANBP1 RGL3 RNASE6 RSAD2 S100A9 SELPLG SPI1 TAP1 TELO2 TRIT1 UBE4B VSIG4

Column: pone.0322130.s001.pdf-68-OAS1
Genes (29): ANTXR1 BFAR CCDC97 COL5A1 CPSF3 CTSK DCN DCTN3 EMILIN1 H4C9 IFI35 IFIT1 MMP11 MRPL52 MX1 MYO9B NSFL1C OAS3 PLAU POLR1D SLC35E1 SPI1 TAP1 TFE3 TIMM50 TOP2A USE1 WIZ XRCC1

Column: pone.0322130.s001.pdf-68-IFIT3
Genes (42): AEBP1 ARHGDIB BABAM1 BRD4 C1QA C1QB C1QC CD14 CEP20 CHERP COL3A1 CTSK DAD1 DCN FCER1G FN1 GTF3A H2BC12 HLA-B HLA-DPB1 HNRNPUL1 IFI44 IFI6 IFIT3 LAPTM5 LUM MMP2 MX1 OAS3 OTUD5 PLSCR1 PSMD8 PSMF1 RPP25L SERPINF1 TPX2 TYROBP UBE2L6 WIZ YIF1B YWHAQ ZNF428

Column: pone.0322130.s001.pdf-69-SELPLG
Genes (16): ARFGEF1 BPTF BTN3A2 C2CD5 C3AR1 DLGAP5 GRIPAP1 HLA-F LHFPL6 LOX NAA35 NCAPH NUP107 SAP30BP SELPLG SENP5

Column: pone.0322130.s001.pdf-69-CD4
Genes (49): AEBP2 AIF1 ALOX5AP BTN3A1 BTN3A3 BUB1 C1QA C1QB C1QC CCT2 CD14 CD4 CD53 CDKN3 CENPA COL3A1 CSF1R CYBB DDX42 DLG1 EMILIN1 ETNK1 FCER1G FCGR2A FCGR3A FN1 GIMAP4 HLA-A HLA-B ISCA1 ITGB2 KIF2C KIFC1 LAPTM5 LSG1 LSP1 NCOA2 NUP85 OTUD5 PDGFRB POSTN RNASE6 SPI1 SRGN SRP68 THBS2 TOP2A TPX2 VSIG4

Column: pone.0322130.s001.pdf-69-COL5A1
Genes (38): ANAPC11 ARHGDIB BABAM1 BOP1 C1S CHERP COL4A1 COL5A1 CTHRC1 DDA1 DGAT1 DHPS EPRS1 HGH1 IFI44 IFIT3 LSM7 MICOS13 MRFAP1L1 MRPL36 MRPL54 MT1X MYBL2 NDUFAF8 PAF1 PARL POLR2H SAMD4B SCGB1D2 SERPINF1 SLC52A2 SMARCA4 SUPT5H TMEM14B UQCRB VPS72 YIF1B ZC3H3

Column: pone.0322130.s001.pdf-69-COL6A2
Genes (48): ACTN4 ALKBH7 ANAPC11 BABAM1 BGN BOP1 BRD4 C1R CENPX COL1A1 COL1A2 COL3A1 COL4A2 COL6A1 COX6C FAM32A GET3 HLA-DPA1 HLA-DPB1 HSF1 IARS2 IFIT3 ILF3 LUM MED29 MMP2 MRFAP1 MRPL34 MRPL47 MT2A NDUFS6 PAF1 PLSCR1 POLR2H PSMD4 PSMD8 RPL30 RPS15 SAMD4B SCGB2A1 SCRIB SHARPIN SPARC TMEM14C TPX2 TRIR UQCR11 ZC3H3

Column: pone.0322130.s001.pdf-70-FCGR2A
Genes (13): AIRIM AP1G1 BTN3A3 C1orf162 ECM1 FCGR2A GIMAP4 HOXB4 MTOR OLFML2B POM121 POSTN SNAPC4

Column: pone.0322130.s001.pdf-70-CYBB
Genes (37): AIF1 ALOX5AP BTN3A1 C1QA C1QB C1QC C1orf162 CD14 CD4 CD53 COL1A1 COL3A1 CSF1R CTSK CYBB DCN FCER1G FCGR3A FN1 GNL2 HOXB2 INPP5E IST1 ITGB2 LAPTM5 LSP1 LUM MFN2 MMP11 POM121C POSTN RNASE6 SPI1 SRGN THBS2 TYROBP VSIG4

Column: pone.0322130.s001.pdf-70-HLA-DMA
Genes (22): AEBP1 ATP5F1E CCDC167 CD14 FARSA HLA-DMA HLA-DPA1 HSF1 LAMTOR4 LAMTOR5 LAPTM5 LUM MMP2 NELFE POLR2I PSME2 RPL36A SCAND1 SELENOH SHARPIN SSNA1 TMEM258

Column: pone.0322130.s001.pdf-70-HLA-DPA1
Genes (40): AEBP1 ATP5MF BGN C1QA C1QB C1QC CD74 COL1A1 COL1A2 COL3A1 COL6A1 COL6A2 EDF1 FCER1G FIS1 FN1 GNG5 GRINA HLA-DPB1 HLA-DRA HLA-DRB1 HSF1 LAPTM5 LSM2 LUM MAF1 POLR2G PSENEN PSME1 RAD23A RNF5 ROMO1 RPL39 RPS21 SNRPC SPARC SRGN TIMP2 TRMT112 TYROBP

Column: pone.0322130.s001.pdf-71-C1orf109
Genes (30): ANGPTL2 C1orf174 CENPA CREB3L1 DCAF13 DLG1 DNAJC11 FBXO28 GAK GTF3C1 HLA-DOA IFI44L IFIH1 IFIT2 LRRC14 LSP1 LY96 MED14 MRPS23 MSH6 NID1 PDGFRB POP4 SDAD1 TENT4A TOPORS UQCRHL USP36 YEATS2 ZNF212

Column: pone.0322130.s001.pdf-71-MEAF6
Genes (51): AIF1 ALOX5AP BROX C19orf12 CD4 CD53 COL1A1 COL1A2 COL5A2 COL6A3 CSF1R CYBB DDX3X EIF4G1 EMILIN1 FCER1G G3BP2 HLA-DPA1 HLA-DPB1 HLA-DRA IFI44 IFI6 IFIT1 IFIT3 ISG15 ITGB2 KIF2C KLHL9 LAPTM5 LETM1 MFN2 MSH2 MX1 NADK NSUN2 OAS1 OAS2 PAK2 PDGFRB RER1 RNF40 SLC25A32 SPI1 SUPT4H1 TPX2 UBE2O UQCRH USO1 USP9X ZFTRAF1 ZNF282

Column: pone.0322130.s001.pdf-71-AEBP1
Genes (35): AEBP1 BGN C1QA C1QB CCN1 COL1A2 COL3A1 COL6A1 COL6A2 COX7C EIF3G EIF3H FCER1G FN1 FOS HLA-DPB1 HLA-DRB1 ISG15 LSM2 NDUFA2 NDUFB10 RPL14 RPL23 RPL27A RPL34 RPS15A RPS29 SPARC SRGN STOML2 TYROBP UBA52 UQCRQ UXT WDR83OS

Column: pone.0322130.s001.pdf-71-SPARC
Genes (32): C1QA C1QB C1QC CCN2 CD74 CDC37 CLTA COL1A1 COL1A2 COL3A1 COL6A1 DUSP1 EGR1 EIF3E ELOB HINT1 HLA-DRA HLA-DRB1 IFI6 NDUFB11 RPL18A RPL19 RPL32 RPL35 RPS13 RPS14 RPS27 SNRPC SPARC TRIR TYROBP UQCRQ

Column: pone.0322130.s001.pdf-72-PDGFRB
Genes (11): ANAPC2 BRD3 CYBB EID2 FAM193A ITGB2 NIP7 OPA1 PDGFRB TONSL UBN1

Column: pone.0322130.s001.pdf-72-EMILIN1
Genes (31): ADD1 AEBP1 AIF1 ALOX5AP ATP13A3 C1QB C1QC CD14 CD4 CD53 COL1A1 COL5A1 COL6A2 CPSF1 CSF1R FCGR3A FUBP3 GLYR1 ITGB2 LAPTM5 LSG1 LYZ MED29 NDOR1 RECQL4 RNASE6 SPI1 SRGN TIMM50 UTP4 VSIG4

Column: pone.0322130.s001.pdf-72-HLA-A
Genes (15): FAU HLA-DRA IFITM1 KRT18 RPL10A RPL13A RPL15 RPL18 RPL32 RPS10 RPS13 RPS17 RPS27A RPS8 RPS9

Column: pone.0322130.s001.pdf-72-HLA-B
Genes (14): CD74 IFITM3 KRT8 RPL13A RPL18 RPL29 RPL32 RPLP1 RPS10 RPS11 RPS14 RPS18 RPS8 RPSA

Column: pone.0322130.s001.pdf-73-RNASE6
Genes (10): CD53 CHD8 CSF1R HBA2 HLA-DQA1 KIF2C KRI1 RNASE6 THBS2 ZFTRAF1

Column: pone.0322130.s001.pdf-73-CD53
Genes (38): ACTA2 AEBP1 AIF1 ALOX5AP C1QA C1QB C1QC CD14 CD4 CD53 CDC20 CDC37 COL1A1 COL1A2 COL3A1 COL5A1 COL5A2 DCN FCER1G FCGR3A FN1 HBB HLA-DPB1 HLA-DQB1 HMOX1 HSF1 LAPTM5 LUM MMP11 MMP2 SPARC SPI1 SRGN SUPT16H THBS1 TREM2 TYROBP VSIG4

Column: pone.0322130.s001.pdf-74-VSIG4
Genes (17): COL6A3 COX17 CTSS EMILIN1 FCGR3A GNL2 IFIT1 MMP11 OAS1 OAS2 PRPF4 PSMB9 SPI1 TMEM208 TYK2 UQCC3 VSIG4

Column: pone.0322130.s001.pdf-74-FCGR3A
Genes (31): BGN C1QA C1QB C1QC CD14 CIAO2B COL1A1 COL1A2 COL3A1 COL5A1 COL6A2 COX8A CTSK DCN FCER1G IFI44 IFIT3 LAPTM5 LUM MEAF6 MMP2 MX1 NDUFB4 OAS1 OAS3 POLE3 PSMB8 RAVER1 SPARC SRGN TYROBP

Column: pone.0322130.s001.pdf-75-CTSK
Genes (10): ALG8 COL5A1 CTSK DCN EMC4 H4C9 MT1X PAK4 THBS1 YIF1B

Column: pone.0322130.s001.pdf-75-DCN
Genes (17): AEBP1 CLNS1A COL1A1 COL1A2 COL3A1 COL5A1 COL6A2 EMC7 FN1 H2BC12 LUM MMP2 MT1F PSMD8 SERPINF1 SPARC SUPT5H

Column: pone.0322130.s001.pdf-76-HLA-DMA
Genes (9): ACTA2 AEBP1 CD14 HLA-DMA HLA-DPA1 LAPTM5 LUM MMP2 SHARPIN

Column: pone.0322130.s001.pdf-76-HLA-DPA1
Genes (18): AEBP1 C1QA C1QB C1QC CD74 COL1A1 COL1A2 COL3A1 FCER1G HLA-DPB1 HLA-DRA HLA-DRB1 LAPTM5 LUM MAF1 SPARC SRGN TYROBP

Column: pone.0322130.s001.pdf-77-FCER1G
Genes (30): C19orf53 C1QA C1QB COL1A2 COL3A1 COL6A2 DUSP1 FCER1G FOS HLA-A HLA-DRA HLA-DRB1 ISG15 PSMB5 RPL10A RPL13A RPL14 RPL15 RPL18 RPL21 RPL23 RPL24 RPL27A RPL31 RPL32 RPS10 RPS13 RPS7 SPARC TYROBP

Column: pone.0322130.s001.pdf-77-C1QA
Genes (27): C1QB C1QC CD74 COL1A1 COL1A2 COL6A1 DAD1 DUSP1 EGR1 HLA-B HLA-DRA IFI6 NDUFB7 RPL13A RPL19 RPL24 RPL29 RPL32 RPLP2 RPS11 RPS13 RPS18 RPS27 SPARC TPT1 TYROBP ZFP36

Column: pone.0322130.s001.pdf-88-Unnamed_0
Genes (52): AIF1 AKIRIN1 BTN3A3 C1QA C1QB C1S C7 CD14 CD3E CD84 COL3A1 CXCL10 CXCL3 DHX58 DLG1 DUSP1 EGR1 EMILIN1 FBN1 FN1 FOS GPR183 H2BC10 H4C6 H4C9 HLA-A HLA-DQA1 HLA-DRB1 HSF1 IGLL5 KIF14 LILRB4 MAP2K7 MSH6 MX1 MZB1 NCKAP1L NPLOC4 OAS1 PAF1 PDGFRA PRF1 PTPRC RSAD2 S100A8 SASH3 SLAMF7 TAP1 TLR7 TMEM176A TYROBP UBE2N

Column: pone.0322130.s001.pdf-88-Cohort_with_better_prognosis
Genes (56): BTN3A1 C1QB C1QC C1R C5AR1 CCN4 CD2 CD74 CD79A CDC37 COL3A1 CSF1R CXCL11 CXCL2 CXCL9 EGR1 EMILIN1 EVI2B FBN1 FCER1G FERMT3 FGR FOS GZMB H2BC10 H2BC12 H4C4 HLA-B HLA-DPA1 HLA-DQB1 HLA-DRA IFI35 IFIH1 INHBA JCHAIN LRRC14 LST1 MSH2 MTOR MX1 MZB1 NCF1 NCKAP1L NUP85 OASL PAK2 PARP1 PDGFRB PSMB8 RAP1B RSAD2 S100A9 TMEM176B TREM2 VSIG4 ZFP36

Column: pone.0322130.s001.pdf-88-Unnamed_3
Genes (52): APBB1IP BTN3A3 C1QA C1QB C1S C4A CCL3 CCL3L3 CCL5 CCN2 CD27 CD3E CD86 CD93 CXCL10 CXCL11 DUSP1 FBN1 FCER1G FLI1 FOS FYB1 GBF1 GON4L GPHRB H4C6 HAVCR2 HLA-DQA1 HLA-DRB1 HLA-F HSF1 INHBA ITGAL LAPTM5 LAT2 MSH6 MTOR MX1 MZB1 OAS1 PAF1 PDGFRA PRF1 RNF31 S100A8 SASH3 SLAMF7 SPI1 STXBP2 SUPT6H TMEM176A ZNF683

Column: pone.0322130.s001.pdf-88-Cohort_with_poor_prognosis
Genes (56): ADGRF5 ATAD3A BTN3A1 C1QB C1QC C1R C3AR1 C4B CCL3 CCL4 CD2 CD27 CD79A CLPTM1 CXCL11 CXCL9 DUSP1 EGR1 EMILIN1 EVI2B FCER1G FERMT3 FN1 GAPT GPHRA GPR183 GZMB H4C4 HECTD1 HLA-B HLA-DQB1 HLA-DRA IGLL5 LAPTM5 MAP2K7 MED1 MSH2 MZB1 NCOA6 OAS3 PDGFRB PECAM1 PSME1 PTK2 RASAL3 S100A9 SAMSN1 SCRIB TIPE2 TMEM14C TMEM176B TNFSF13B TYROBP WAS XCL2 ZNF683

Column: pone.0322130.s001.pdf-89-CD3D
Genes (24): AIF1 AP1G1 BTK C7 CD2 CD22 CD3E CD86 CD93 CDC73 DUSP1 FN1 HAVCR2 HLA-DMA HLA-F IFIH1 LAPTM5 LGALS7B MED1 OAS1 PRF1 RSAD2 SCRIB TLR7

Column: pone.0322130.s001.pdf-89-CD8A
Genes (28): C3AR1 C7 CD3D CD86 CLEC7A CX3CR1 EVI2B HLA-A HLA-DPB1 HLA-DRB1 IFIT1 INHBA ITGAM KIF14 LY96 MAP2K7 MTOR OAS3 PAF1 PARP9 PDGFRA PDGFRB PLEK PRF1 RC3H2 SAMSN1 XCL2 ZFP36

Column: pone.0322130.s001.pdf-89-AIF1
Genes (21): BTK CD93 COL3A1 FYB1 HAVCR2 HLA-DPA1 IFIT1 INHBA MAP2K7 MCM3AP MZB1 NCKAP1L OAS1 PARP14 PARP9 PDGFRB PIBF1 POLB PSMB8 TAP1 TYROBP

Column: pone.0322130.s001.pdf-89-LST1
Genes (22): BTN3A3 CD84 CD86 CDC37 CLEC4A EIF2AK4 EMILIN1 HLA-DRA HSF1 IFI35 ISG15 LCP2 LOX PARP9 PLSCR1 POLR3F PSME1 SH2B3 SLAMF7 STAT1 THBS1 TREM2

Column: pone.0322130.s001.pdf-90-Unnamed_0
Genes (18): AIF1 CD3E CD86 COL1A1 FBN1 FERMT3 HLA-DPB1 HLA-DQA1 HLA-DRB1 ITGA11 NID1 POSTN PTPRC RASAL3 S100A8 SASH3 SNAI2 TIPE2

Column: pone.0322130.s001.pdf-90-Cohort_with_better_prognosis
Genes (19): CCL5 COL1A1 EDIL3 EMILIN1 FBN1 HAVCR2 HLA-DMA HLA-DPA1 HLA-DQB1 HLA-DRA ITGAL NID1 S100A9 SASH3 SFRP2 SNAI2 SPI1 TIPE2 VSIG4

Column: pone.0322130.s001.pdf-90-Unnamed_3
Genes (20): ADAMTS12 CCL5 CCN1 CD3E COL1A1 COL8A1 DSG2 DUSP1 FBN1 FN1 HAVCR2 HLA-DQA1 HLA-DRA ITGA5 ITGAL LAPTM5 POSTN PTK2 S100A8 STK4

Column: pone.0322130.s001.pdf-90-Cohort_with_poor_prognosis
Genes (23): CCN2 CD2 CD27 COL3A1 COL5A3 DUSP1 ECM2 EGR3 GSK3B HLA-A HLA-DQB1 HLA-DRB1 ITGA11 LAPTM5 MMP14 PLAU PTPN2 RASAL3 S100A9 SCRIB SERPINE1 SFRP2 VSIG4

Column: pone.0322130.s001.pdf-91-Unnamed_0
Genes (51): AIF1 BTN3A2 CCL5 CD14 CD3E CD74 CD84 CSF2RB CXCL11 CXCL3 DDX3X EIF3K FCER1G GZMA H1-5 HLA-A HLA-DRB1 HSF1 INHBA LILRB4 LUM MAP2K7 MED1 MSH6 NCKAP1L NPLOC4 OAS1 OAS3 PARP9 POSTN PTPRC RLF RNF168 RPL10A RPL18 RPL23 RPL24 RPL27A RPL31 RPL32 RPS11 RPS18 RSAD2 SCRIB SIRT7 SNAI2 TLR7 TYK2 TYROBP UBE2N ZFP36

Column: pone.0322130.s001.pdf-91-Cohort_with_better_prognosis
Genes (56): ACTN4 BTN3A1 CCR5 CCT2 CD2 CDC37 CLEC4A CSF1R CX3CR1 CXCL10 CXCL2 DTX3L EGR1 FN1 H1-4 HLA-DPA1 HLA-DPB1 HLA-DRB1 HLA-F IFIH1 IL2RG LUM LY96 MSH2 MX1 NCF1 NCKAP1L OAS2 PAK2 PDGFRA PDGFRB POLG2 RPL13A RPL14 RPL15 RPL19 RPL23 RPLP2 RPS10 RPS11 RPS13 RPS18 RPS27 RPS7 SFRP2 SHARPIN SIRT7 SNAI2 TERF2 TREM2 TYK2 TYROBP USP9X VSIG4 XCL2 ZMPSTE24

Column: pone.0322130.s001.pdf-91-Unnamed_3
Genes (56): AKAP8 ALS2 C4A CACTIN CCDC22 CCL3 CCL3L3 CCN1 CD14 CD27 CD3E CDC37 CXCL11 DDA1 DHPS DIP2A EIF3G EIF3H FOXL2 H1-5 HAVCR2 HLA-F HSF1 IFITM1 ISG15 ITGA5 KIF14 KPNA1 KRT18 LMTK2 MSH6 NCKAP1L NSD3 OAS3 PARN PARP9 PIK3R4 POSTN PSMB9 PSME2 RFC4 RPL18 RPL23 RPL27A RPL30 RPS10 RPS17 RPTOR S100A8 SENP5 SETD1A SPI1 TPX2 TYROBP UBA52 YEATS2

Column: pone.0322130.s001.pdf-91-Cohort_with_poor_prognosis
Genes (58): ACTL6A ASH2L BABAM1 BRD4 C4B CCL3 CCL4 CCN2 CD2 CD3E CDC20 CDC37 CXCL10 CYBB DTX3L EIF3E EIF3H EIF4G1 FCER1G FZR1 GATA4 GSK3B GSPT1 H1-4 HLA-B HLA-F IFI6 IFITM3 KRT8 LAPTM5 MCM3AP MMP14 MSH2 NPLOC4 OAS2 OTUD5 PAK2 PIK3R4 PSMB8 PSME1 RAD23A RPL18A RPL19 RPLP1 RPS11 RPS13 RPS18 S100A9 SFRP2 SHARPIN TAOK2 TPX2 TRIP12 TRRAP TYK2 UBE2O VSIG4 WAS

Column: pone.0322130.s001.pdf-93-Unnamed_0
Genes (52): AIF1 BTN3A2 CCL5 CD14 CD3E CD74 CD84 CSF2RB CXCL11 CXCL3 DDX3X EIF3K FCER1G GZMA H1-5 HAVCR2 HLA-A HLA-DRB1 HSF1 INHBA LILRB4 LUM MAP2K7 MED1 MSH6 NCKAP1L NPLOC4 OAS1 OAS3 PARP9 POSTN PTPRC RLF RNF168 RPL10A RPL18 RPL23 RPL24 RPL27A RPL31 RPL32 RPS11 RPS18 RSAD2 SCRIB SIRT7 SNAI2 TLR7 TYK2 TYROBP UBE2N ZFP36

Column: pone.0322130.s001.pdf-93-Cohort_with_better_prognosis
Genes (60): ACTN4 BTN3A1 CCR5 CCT2 CD2 CD86 CDC37 CLEC4A CSF1R CX3CR1 CXCL10 CXCL2 DTX3L DUSP1 EGR1 FN1 H1-4 HLA-DPA1 HLA-DPB1 HLA-DRB1 HLA-F IFIH1 IL2RG LUM LY96 MSH2 MX1 NCF1 NCKAP1L OAS2 OASL PAK2 PDGFRA PDGFRB POLG2 RPL13A RPL14 RPL15 RPL19 RPL23 RPLP2 RPS10 RPS11 RPS13 RPS18 RPS27 RPS7 SFRP2 SHARPIN SIRT7 SNAI2 TERF2 TREM2 TYK2 TYROBP UBE2N USP9X VSIG4 XCL2 ZMPSTE24

Column: pone.0322130.s001.pdf-93-Unnamed_3
Genes (59): AKAP8 ALS2 C4A CACTIN CCDC22 CCL3 CCL3L3 CCN1 CD14 CD27 CD3E CDC37 CXCL11 DDA1 DHPS DIP2A EIF3G EIF3H FOXL2 H1-5 HAVCR2 HLA-DPA1 HLA-F HSF1 IFITM1 INHBA ISG15 ITGA5 KIF14 KPNA1 KRT18 LMTK2 MSH6 NCKAP1L NSD3 OAS3 PARN PARP9 PIK3R4 POSTN PSMB9 PSME2 RFC4 RPL18 RPL23 RPL27A RPL30 RPS10 RPS11 RPS17 RPTOR S100A8 SENP5 SETD1A SPI1 TPX2 TYROBP UBA52 YEATS2

Column: pone.0322130.s001.pdf-93-Cohort_with_poor_prognosis
Genes (62): ACTL6A ASH2L BABAM1 BRD4 C4B CCL3 CCL4 CCN2 CD2 CD3E CDC20 CDC37 CXCL10 CYBB DTX3L EIF3E EIF3H EIF4G1 FCER1G FN1 FZR1 GATA4 GSK3B GSPT1 H1-4 HLA-B HLA-DPB1 HLA-F IFI6 IFITM3 KRT8 LAPTM5 MCM3AP MMP14 MSH2 NPLOC4 OAS2 OTUD5 PAK2 PIK3R4 PSMB8 PSME1 RAD23A RPL13A RPL18A RPL19 RPLP1 RPS11 RPS13 RPS18 S100A9 SCRIB SFRP2 SHARPIN TAOK2 TPX2 TRIP12 TRRAP TYK2 UBE2O VSIG4 WAS

Column: pone.0322130.s001.pdf-94-Unnamed_0
Genes (55): AIF1 AKIRIN1 AP1G1 CCR5 CD14 CD86 COL1A2 COL4A1 CREB3L1 CSF1R CXCL11 CXCL3 DHX58 DLG1 DUSP1 EID2 EMILIN1 FAP FBN1 FCER1G FGR FOS GPR183 HAVCR2 HGS HLA-A HLA-DRB1 HLA-F HSF1 IFI44L IFIT1 IFIT3 IGLL5 ISG15 LAPTM5 MTOR OAS1 OAS2 PAK2 PARP9 PDGFRA PPIE PTPRC RRAGC RSAD2 S100A8 SACK1D SAP30BP STAB1 TIPE2 TLR7 TOP2A TYROBP USP9X XCL2

Column: pone.0322130.s001.pdf-94-Cohort_with_better_prognosis
Genes (59): ADGRA2 AKIRIN1 C3AR1 C5AR1 CCR5 CD74 CD86 CLEC7A CMPK2 COL1A1 COL4A2 COL5A2 COL6A1 CX3CR1 CXCL10 CXCL2 CXCR3 DDX3X DTX3L DUSP1 EMILIN1 HLA-A HLA-B IFI35 IFI44 IFI44L IFI6 IFIT2 IFIT3 IST1 ITGAX JCHAIN LRRC14 LRRC15 LY86 LY96 MED1 MTOR NPLOC4 NUP85 OAS2 OAS3 OPA1 PAF1 PAK2 PRF1 RAB14 S100A9 SACK1D SHARPIN SIGLEC1 SPI1 STAB1 TIMP3 TLR7 TYROBP VSIG4 ZFP36 ZMPSTE24

Column: pone.0322130.s001.pdf-94-Unnamed_3
Genes (58): ADGRA2 AKAP8 AP1G1 ASPM CCL3 CCL3L3 CCL5 CCN1 CCNK CD14 CD209 CDC37 CDH5 CHD8 CHMP7 COL1A1 COL5A2 CXCL11 CXCR3 DAB2 DACT3 EGR1 EIF3G FN1 GPR183 GSK3B HAVCR2 HIC1 HLA-DRB1 HLA-F HSF1 IFI44L IFIT1 IFIT3 IFITM1 ILF3 ISG15 MED1 MRC1 MTOR NCKAP1L OAS3 PARP9 PDGFRA PTPN11 PTPRC RPTOR RSAD2 S100A8 SENP2 SLAMF8 SMARCA4 SPI1 STAR STK4 TLR7 TYROBP ZRANB1

Column: pone.0322130.s001.pdf-94-Cohort_with_poor_prognosis
Genes (62): AREL1 ATAD3A ATP2A2 BRD4 CCAR2 CCL3 CCL4 CCN2 CCNK CD27 CD74 CDC37 CMPK2 COL5A1 CSF2RB CXCL10 CXCL9 CYBB DACT1 DCN DTX3L EIF3G EMILIN1 F13A1 FAP FCER1G FOS GATA4 HIC1 HLA-B IFI44 IFI6 IFIT2 IFIT3 IFITM3 IL10RA ILF3 IST1 KPNA1 LAPTM5 MRC1 NCKAP1L NPLOC4 OAS2 OSM PAK2 PDGFRB PIN1 PLAU PRMT5 S100A9 SCRIB SH2B3 SHARPIN SLC52A2 STAU1 TAOK1 TOP2A VSIG4 VWF WAS XCL2

Column: pone.0322130.s001.pdf-95-DUSP1
Genes (27): ACTA2 ADGRA2 AIF1 ALOX5AP AP1G1 BTK CDH5 COL1A1 COL3A1 CXCL9 FBN1 HGS HLA-B LAPTM5 LRRC15 MAP2K7 MPEG1 NCKAP1L NR4A1 OASL PAF1 PDGFRB PRF1 RRAGC SACK1D SIGLEC10 VPS35

Column: pone.0322130.s001.pdf-95-NR4A1
Genes (27): ADAMTS12 AOAH CCL5 CD14 CDC37 CDH5 CLEC5A COL3A1 COL4A1 CSF1R CSF2RB CTSS ECM1 FCER1G HLA-DRB1 NCKAP1L OAS1 PAF1 PBK PDGFRB POSTN PPIE SERPINF1 SLAMF8 SPARC VPS35 ZFP36

Column: pone.0322130.s001.pdf-95-MED1
Genes (31): AIF1 CD74 CDH5 COL1A1 COL3A1 COL5A2 CXCL11 CXCL16 DUSP1 EGR3 FAP FOS HAVCR2 HIC1 HLA-F HSF1 IL10RA ILF3 KRAS LAPTM5 LILRB1 LY86 MNDA MX1 OAS3 POSTN PTPN11 RPL13A SELPLG THBS1 ZEB2

Column: pone.0322130.s001.pdf-95-LAMTOR5
Genes (32): ADAMTS12 ADGRA2 AKAP8 C3AR1 CCN1 CD4 CD86 COL3A1 COL4A1 COL6A1 DAB2 DENR DUSP1 FGL2 GBP4 HLA-A HLA-DPA1 LAMP3 LY96 MINK1 MMP2 MX1 NR4A1 OTUD5 PIK3R5 PTK2 RPS15A SFRP2 SIGLEC10 SPARC TREM2 TYROBP

Column: pone.0322130.s001.pdf-96-Unnamed_1
Genes (50): BRD4 BTN3A1 CD22 CD8A CD93 CIAO2B CMPK2 COL10A1 COL1A1 COL1A2 COL5A2 COL6A3 COL8A1 CTSK CXCL9 DACT3 DHX58 EIF3K ELOB EMILIN1 FBN1 HSF1 IFI44L IL2RB ITGA4 LAMTOR5 LRRC14 LRRC15 LUM MMP19 MX1 OAS1 OASL PARP9 PDPN PECAM1 PSME2 RRAGC SCRIB SERPINE1 SERPINF1 SETD1A SLC52A2 SP100 SPARC STAU1 STK4 TRMT112 XCL2 ZNF683

Column: pone.0322130.s001.pdf-97-PLSCR1
Genes (45): AEBP2 ANTXR1 BTN3A3 CCN1 CDC37 CDH5 CLPTM1 COL5A3 COL6A1 CXCL2 DACT1 EDIL3 EGR1 EGR3 EID2 EIF3G EIF4G1 FOS GZMA IFI44 IFIH1 LAMP3 LGALS7B LMOD1 LSG1 NID1 NIP7 OAS2 OAS3 OPA1 PAK2 PDGFRA PDGFRB PIN1 PLAU PPAN PRF1 PSME1 RECQL4 RNF168 SUPT4H1 TAOK2 TAP1 THBS1 VWF

Column: pone.0322130.s001.pdf-97-RNF31
Genes (45): ACTN4 ADGRA2 ADGRF5 ATXN1L C7 CCN2 CDC20 CDC73 CENPX COL4A1 DENR FOXL2 GZMB HECTD1 KANSL1 LAMB1 MED1 MRPL58 MTOR NCAPH NPLOC4 NR4A1 PAF1 PARP1 POLG2 PTK2 PTPN11 PTPN2 RAP1B RPTOR SACK1D SAP30BP SENP2 SENP5 SETD1B STAR STAT1 STXBP2 SUPT6H TERF2 TPX2 TUBGCP6 USP36 YEATS2 ZMPSTE24

Column: pone.0322130.s001.pdf-97-CSNK1D
Genes (45): AKIRIN1 AP1G1 ASPM ATP2A2 BPTF BUB1 CASP8AP2 CENPA CENPF CLNS1A COL4A2 DDX39B DLG1 DSG2 EMSY EP400 GATA4 HGS ILF3 IST1 KEAP1 KIF14 KRI1 MAP2K7 NUP85 PBK PIBF1 RAB14 RACGAP1 RAD54L RC3H2 RLF RSF1 SIRT7 SMARCA4 SPTY2D1 TAOK1 TICRR TLK2 TOP2A TYK2 UBE2N UBE2O UTP4 VPS35
